Gene lists read by software from the paper's tables and supplementary files (Rummagene). Names were converted to human gene symbols, whatever the organism studied; row order is not kept.

Genes (8): COBL, CCDC86, DCTD, HSD17B8, RXRB, RING1, WSCD1, COL11A2
Column: v1.xml-Table_1-Unnamed_3

Genes (10): DIPK2A, KCNK9, WWC1, OPCML, GRIA1, CTNNB1, PAEP, DOK4, SEMA6A, NEK10
Column: v1.xml-Table_2-Unnamed_3

Paper: PMC4471994
